Source: Rummagene, which extracts columns of genes from supplementary tables. Genes are given as human symbols even where the study used another organism, and not in the table's order.

Genes (5): ESR1, ESR2, LAMC1, PGR, PPARG
Column: fendo-09-00504.nxml--Gene
Caption: In addition, ESR1, ESR2, LAMC1, and PPARG were constructed respectively with one block. Table **5**  Association between CYP11A1, ESR1, ESR2, LAMC, PGR, and PPARG genetic haplotypes and PCOS riskCYP1A11Block1Block2Block3ESR1ESR2LAMC1PGRPPARG

Paper: PMC6125305
